Source: Rummagene, which extracts columns of genes from supplementary tables. Genes are given as human symbols even where the study used another organism, and not in the table's order.

Genes (374): PDCD1LG2, RNASEH2C, XAB2, CDC26, UBE2N, WDR48, FAAP24, NEIL1, ORC6, REV3L, RAD51C, MAD2L1, SMAD3, TOPBP1, MYC, RAD52, XPC, POLD3, RFLNB, FANCI, CLK2, RBL1, CUL4A, CD8A, CCNB3, MUS81, RFC1, DNA2, HES1, POLL, CCNB2, ERCC8, SKP1, RNF168, MBD4, CCNE1, DUT, CCN2, CDC16, FOXF1, ERCC1, RFC4, RNASEH2A, H2AC13, MUTYH, LIG3, CCNA2, TFDP1, ANAPC4, CHEK1, TGFB3, CDKN1B, CDKN1A, SMC1B, FANCB, MLH1, CDKN1C, CCND2, CDC14B, E2F4, RAD18, BUB1B, TGFBI, CDK6, HSPB1, MDC1, MPG, RAD50, RNASEH2B, TAGLN, TTK, CDC14A, RRM2B, PRIM1, HDAC1, CDC45, HLA-A, EXO1, EP300, FANCA, POLA2, CDKN2B, TNS1, MGMT, ENDOV, UVSSA, EME2, TFDP2, CTLA4, RFC5, PTTG1, DDB2, MAD2L2, TWIST1, FANCC, CETN2, TOP3B, PMS2, PCNA, CDC25C, RAD51B, CCNA1, POLB, RB1, CLDN7, MCM6, RBX1, SMAD2, SMAD4, TGFB1, GZMA, RAD54B, CHEK2, WRN, MSH2, SFN, FANCM, ERCC6, NHEJ1, ROR2, STAG1, PDCD1, XRCC4, TAP1, XRCC1, CUL4B, SHPRH, LAG3, UBE2T, IFNG, RPA4, APLF, APEX2, GTF2H3, RPA2, FAN1, RAD9A, PALB2, MSH5, RAD21, POLI, ADAM19, POLD2, XRCC6, LIG4, ZEB2, MCM5, GZMB, POLQ, CDK1, TDP1, PNKP, SOX18, TPM1, CLDN3, TBX21, WEE1, NEIL2, E2F3, H2AX, BRIP1, CHAF1A, HLA-C, PARP2, POLG, RECQL4, ALKBH2, UBE2V2, CDKN2D, RMI1, FANCG, MCM7, ANAPC13, CDKN2A, POLE3, CDH5, RAD54L, PLK1, RBL2, DBF4, CDK4, DDB1, CDC27, BUB1, POLA1, POLE2, HAVCR2, YWHAB, DCLRE1C, FBXW7, TELO2, CCNE2, EME1, ORC5, PER1, POLM, ANAPC2, ERCC3, GSK3B, ALKBH3, POLD1, ORC3, TGFB2, VEGFA, RPA1, GATA6, YWHAQ, RPA3, TP63, ORC1, E2F2, B2M, SLX4, ANAPC1, CCND1, HLTF, GADD45A, XPA, BRCA1, ABL1, TDP2, POLD4, TCF12, FAP, MSH4, MNAT1, GADD45G, H2BC18, ORC2, TEK, FSTL3, TOP3A, YWHAZ, CDKN2C, MRE11, H2BC13, YWHAH, CCNH, PRIM2, ERCC4, FANCF, CLDN4, CDH1, SMC1A, CDC25A, RIF1, RFC3, CUL1, CCND3, ANAPC10, UBE2A, IGFBP3, BLM, NUDT1, MLH3, ERCC2, FAAP100, SETMAR, YWHAE, APEX1, RNF8, COL4A1, FANCE, RMI2, GTF2H2, WNT7B, POLH, RFC2, TREX1, PARP1, RNASEH1, ERCC5, HLA-B, CNN1, RNF4, ZBTB17, CREBBP, MSH6, ESPL1, XRCC2, RAD51D, CDC20, NEIL3, MCM3, FGFR3, CDC23, ATR, CDK7, GADD45B, PXDC1, PARP3, ACTG2, LOXL2, LIG1, RAD17, MAD1L1, CDC7, FANCD2, POLK, POLN, VIM, POLE, H2AC11, POLE4, PTTG2, MSH3, ATM, RAD51, YWHAG, RAD23B, MCM2, STAG2, HDAC2, AXL, SOX9, TIGIT, USP1, TP53, GTF2H4, UNG, FANCL, TWIST2, HUS1, RAD23A, SOX17, SH3PXD2A, XRCC3, ZEB1, CTPS1, E2F5, SEMA7A, UBE2B, TAP2, MCM4, ADAM12, PKMYT1, REV1, SMUG1, ANAPC11, FZR1, CD274, CDC25B, OGG1, BRCA2, MMS19, EFNB3, PRKDC, MDM2, CDC6, CCNB1, SKP2, NTHL1, GTF2H5, E2F1, RAD1, RECQL5, ATRIP, WNT5A, ANAPC5, NBN, XRCC5, PRF1, SSBP1, ORC4, CXCL9, CDK2, ACTA2, ANAPC7, BUB3, FEN1, CXCL10, GTF2H1, SMC3, PMS1
Column: DataSheet_2.xlsx-S2-Unnamed_2
Caption: Expression Omnibus (GEO) (https://www.ncbi.nlm.nih.gov/geo/), and the basic information of involved datasets are summarized in **Table S1**  Click here for additional data file

Genes (448): MS4A2, BACH2, CTNS, POMT1, HPSE, PCM1, TBXA2R, CXCL13, PRKCQ, DUSP2, SF1, NR0B1, THBS1, PDXK, FAM111A, SYT17, PCOLCE2, PMEPA1, CTLA4, IL21R, CCR9, KCNH2, NEIL3, APBB2, G0S2, LEPROTL1, ZNF91, SPDYE2, ACACB, CDC5L, QRSL1, FEZ1, HNRNPH1, GATA2, CREBZF, GLDC, SCN3A, CD209, BCAT1, MAF, CAT, GATA3, PF4, MEFV, KIR3DS1, SMAD2, CDKN2AIP, TPSB2, SRSF7, DPP4, LIMA1, KIR2DS4, CD3E, SLC25A37, ADCY1, RUNX3, GM2A, ADARB1, KCNJ15, TTC38, CD1A, NCALD, HRH4, SIK1, TIMM8A, NFATC3, KBTBD11, TSHR, CD1C, KIR2DS2, MRTFB, TNFRSF10C, SIGLEC5, CDC25C, BST1, TKTL1, SLC25A12, FOXJ1, ALPL, STK39, CCL7, SLC18A2, NEFL, HELLS, IL22, PPP1R2, PPM1H, CCL13, KLRD1, PASK, KANK2, SLC7A6, NKG7, PLA2G6, GSTA4, MAPRE3, RORA, PREP, SCG5, CD163, KLF12, PMCH, APOD, IL12RB2, F13A1, TPSAB1, CXCR5, MME, COCH, BATF, RBM3, WDHD1, CD2, CEP68, LTA, ABHD2, GDPD5, CR2, PRX, TRAPPC9, TBC1D5, IL26, ANK1, EGFL6, S100A12, CD28, CTSK, ZNF22, ATF2, GZMM, ZNF609, KLRB1, TOX, NPR1, IFT38, CTSG, ME1, SPIB, SLC7A10, IL3RA, MARCO, ABCG2, GADD45A, ALDH1B1, PTGIS, ZBTB16, VWA5A, MB, CD19, ZNF528, OAS3, CHI3L2, GTF3C1, PPP2R5C, REPS1, DCSTAMP, CSF2, SLC30A5, IDO1, COL8A2, TINAGL1, TNFRSF17, RPA1, GZMB, CSF1R, GNG7, CEACAM3, TMEM259, TBCD, TIPARP, CYSLTR2, SH3TC1, VASH1, GALC, GSTT1, HPGDS, ELAPOR1, NCR1, SIRPG, HBEGF, DTNB, CMA1, CXCR6, ST8SIA1, KIR3DL3, MMP12, FZR1, CDC14A, DGKI, CYP4F3, IL5RA, CPPED1, GNAS, TCL1A, ZNF764, CHIT1, MAP3K1, H1-2, ELANE, HEY1, YME1L1, CD93, SLC22A4, TECPR2, LAIR2, MS4A6A, TRPV6, CD101, ATG7, TXK, EBI3, GPC4, DHFR, TACSTD2, NMT2, HDC, BCL2, PTGS1, MUC3B, MS4A4A, EZR, GZMH, MS4A1, MCM3AP, RAP1GAP, SULT1C2, FPR1, MPPED1, SNRPD1, LRRN3, DNASE2B, CTSW, PTPN13, AHI1, BLK, VAMP2, PHF10, CCL17, RRAD, SLC15A2, GUCA1A, FYB1, CCL22, CYBB, CRISPLD2, MICAL2, LDB3, LAMP3, HES1, RORC, CALB2, SH2D1A, TGIF1, NCOR2, FCRL2, CD3D, ANOS1, FPR2, KLRF1, CD70, FCGR3B, FCAR, SIGLEC6, TBCC, RAI14, RRP12, FZD2, MGAM, PRG2, FN1, TRAF3IP3, SYNJ1, TRMO, PVALB, CLEC5A, KIR2DS5, ADCYAP1, CD72, DNAJB1, BST2, NAP1L4, ABCB4, SRSF10, CXCR2, PTGDR2, THUMPD1, BCL11A, HLA-DOB, DYSF, CXCL5, MYO6, TAL1, RCOR3, ATP9A, H4C11, ABT1, GNLY, BORA, CSF3R, COLEC12, CCR3, ICOS, FDX1, MPO, IL17RA, PPFIBP2, DDX17, CHGB, ZNF747, CH25H, CD1B, BLNK, SCG2, PNOC, MYO7A, ICA1, MADD, FUT5, KIT, KIR3DL1, NUP107, ANP32B, THADA, XCL1, TCTN2, CDK5R1, BTG3, MAGEH1, SLC39A14, TRA, EVI5, IL17A, PRR5, DUSP5, SEC24C, LILRB2, LTK, PCNX1, DOCK9, SCARB2, APOE, CHI3L1, PPARG, LRP8, FOXP3, CCL4, TSC22D3, CCR2, HAUS3, SMAD1, BIRC5, PDCD1, ITM2A, CYLD, HPGD, APBA2, FABP4, AQP3, DUSP4, NUDT9, NFATC4, USP9Y, MRC2, FGF18, MAOB, PHEX, CD6, CCL1, MSR1, LDLRAD4, OSBPL10, CXCR1, CLEC10A, CENPF, CPA3, SIAH1, KCNK5, IGFBP5, KAT6A, ZNF205, STX16, ZBTB32, KLF9, PSMD4, TLE5, RNASE2, LPCAT4, SMPD3, PDLIM4, FLT3LG, CD38, LCK, B3GAT1, ABCC4, HS3ST2, DDX50, CD96, ATM, EMP1, TRAT1, BLVRB, FRYL, SGCB, GZMA, MICAL3, ZFP36L2, SKAP1, CLC, AKT3, SLC24A3, SLC16A7, PHC3, SYNGR3, ASF1A, MEF2C, LMAN2L, CD1E, PTGDS, CD3G, MLPH, LRBA, CD8A, UBE2L3, HSD11B1, FLI1, KIR2DL3, CEACAM8, CD84, KMT2A, BCL11B, SGMS1, CAMLG, APOL3, SIGIRR, THBS4, PRF1, CDC7, S1PR5, IFNG, CASP8, MYO15B, LIME1, GOLGA8A, CD160, ADGRE1, TMC6, DOK5, SLC7A8
Column: DataSheet_2.xlsx-S3-Unnamed_2
Caption: Expression Omnibus (GEO) (https://www.ncbi.nlm.nih.gov/geo/), and the basic information of involved datasets are summarized in **Table S1**  Click here for additional data file

Genes (653): IL3RA, CDA, CCL1, CAPZA1, FES, RTKN2, CYRIA, RPS24, CSRP2, AMT, PHLDA1, GIPR, PKD2L2, APOBEC3A, SKAP1, KIR2DL1, THUMPD2, ATP5F1B, IL2RB, ST8SIA4, ENTPD5, CRTC2, CD86, FERMT3, CREB1, CASP5, GFPT2, AKT3, IL32, HELLS, ACADM, RETREG1, PELO, MMD, BACH2, FCN1, CDK5, CLEC17A, CR2, TNFRSF10C, FABP5, HLA-DOB, CCT6B, ADAMTS12, B3GALNT1, CCL20, CRTAM, RPS7, LRP1, LAMP2, C1GALT1C1, SIT1, CAPG, TNFRSF17, CXCR6, MAPK7, KIR2DL2, SELL, GPX1, GLS2, CD68, CCL14, GEMIN6, CTBS, CD1D, RDX, PRDX1, LRRC32, RYR1, GPRC5C, FGF2, HLA-E, EMP1, CNPY4, FPR2, LDB3, PLEK, KDM4C, PTGIR, MAGED1, RNF125, OGT, LGALS1, DOC2B, TRAF3IP2, CA2, MMP15, ITGA4, ADRM1, GAB3, ALDH3A2, DYRK2, EIF3M, DPP4, AIF1, CTSZ, LONRF3, STAP1, IGSF6, HDC, HTR2B, SIRPA, CNR2, SPIB, MLST8, GATA2, FTL, PSAT1, CD300LF, AHSA1, PQBP1, NOS2, FCGR2A, CRYBB1, ASGR2, CD69, HS2ST1, NFATC2IP, C2CD4A, SAMSN1, CD6, GRB2, IGFBP5, AXL, GMPR, FRMD4A, CNPY3, HRH1, RALB, METTL21A, CD70, SIGLEC10, CD33, ITK, RGS16, CD180, CHRM3, TSLP, CARD8, SEC14L1, IL10RB, CTSD, CD53, EXOC6, GZMH, LIPA, C5AR2, CD101, SLC25A37, CLEC1A, CCR7, CD302, DBNL, AHCYL1, DEPDC5, IL26, BTN3A2, FCAR, NKG7, DCAF12, CD8A, KIF11, AIM2, FGF18, SLA, STAB1, ABAT, FASLG, MRC1, TYRO3, LST1, HAL, TREML1, KIRREL3, GZMA, ENG, KLRG1, RETNLB, SP100, ADGRE3, FN1, FRAT2, RAB1A, MINPP1, CLIC3, DPYD, CDH2, MAK, F11R, RRAGD, CDHR1, MS4A2, CD27, GBP3, ST3GAL6, CSF1, SMCO4, INKA2, RHOA, GASK1B, CEACAM3, TMPRSS3, RAE1, MGAM, RRP12, ITIH2, ANKRD22, NRP1, SDCBP, CLEC4A, ELMOD3, FST, IVNS1ABP, HSD11B1, TAGAP, CD207, PLAU, CLEC4C, DAZAP2, IGF1, FSTL1, TIMM13, PARVG, CREB5, IL4R, COL5A3, SIGLEC5, CD96, CEBPA, GPR25, MFAP3L, TNFRSF1A, EGR3, FUCA1, CD209, C1orf162, S100A4, CBX6, LGMN, PDCD1, PRSS23, CD14, CD38, EMP3, NOTCH3, HSPA6, PIK3IP1, CD52, CRTC3, SLC7A7, VCAM1, IDH3A, IL17A, MDH1, RAB38, CNR1, CFHR3, CD37, CSNK2A2, CPA3, IFT80, CETN3, DDX17, ADAMTS3, MSRB1, ETS1, CCL26, SLC6A4, CCL4, CSF2RA, PSAP, P2RY14, FUT5, SPP1, RGS1, TMBIM6, KRT80, GABARAP, HK3, CPM, CXCR1, CAMTA1, EIF1, CYP27B1, P2RY10, IL12A, ADAM8, VNN2, TXNIP, CALD1, TREM1, NME8, B3GAT1, KIR3DL1, S100A9, HLA-DQA2, OFD1, FCRL1, HDAC9, SAV1, AQP9, RNF141, CCNB1, HOXA1, TMED2, SIGLEC8, LCORL, PLA2G4A, RPL37A, THBD, ITGA9, PTGS2, HIVEP2, CD7, ESCO2, F12, L1CAM, IKZF1, SELP, CCR2, S100A8, SH2D6, FUT4, CD3E, ACTR3, GRIN1, BIRC3, RCSD1, METRNL, PORCN, FURIN, CD109, CCR9, CD84, ARHGAP15, EXO1, PNOC, TREML4, CLEC10A, BRIP1, ATP5F1A, TACSTD2, UBASH3A, WNT5B, KLRC1, CDC25C, ALDH9A1, CSF2, RUBCN, ISM2, TNFSF14, MC5R, SH3KBP1, CXCR2, TREM2, BASP1, CCL13, FCRL2, PTGES2, BCL2, FZR1, ZCCHC2, NCR1, PTRH2, CFP, BCL2L1, PHRF1, RNASE3, DNAJC12, MARCKSL1, OSBPL1A, ALCAM, AMPD2, MBP, CD22, RBMS3, C2CD4B, PDE4B, SLAMF9, ABCA1, CTPS1, HAVCR1, CD151, CENPF, DUSP6, MARCO, UBD, IRAG2, PRC1, AKR7A3, MS4A6A, DAPK1, UPK3A, LAMC1, TLR8, PDCD6, SNURF, XPO6, CD79B, CD300LB, CD200, CREB3L4, BTNL8, KANK2, IL17F, C1QB, ABCD1, ITGA2B, EVI5, TOGARAM2, ERBB3, CLEC5A, CLTB, CD48, GATA3, FABP1, KIR2DS5, TRAT1, DDX55, ICAM2, AKNA, GPR27, SERTAD2, FFAR2, IRF1, HVCN1, KIR2DS4, CD40, ACTG1, AHCYL2, FCGR2C, KIR2DS1, IL5RA, RNASE2, LILRA5, CSF1R, YBX2, ITGAM, CMA1, CCL18, KIR3DL2, FCRLA, CD59, IL17C, CCNA1, MPZL1, IL18BP, FCRL3, SPCS3, CCL21, MNDA, CLEC9A, CLIC2, FOSB, ACP5, GNAI1, CD36, KRT86, IL17RE, KLRF1, CTSG, FCGR3A, CD4, KRT23, STEAP4, IARS1, C1QC, NCAM1, CD72, CLEC7A, VNN1, SLC35B3, NRP2, ATP5MG, CCL23, MOCOS, GSTA4, NAA16, CD3D, MMP25, CD19, BCL6, GPR65, CSF3R, CCL3L1, DLC1, ADA2, NUF2, FOSL1, DAB1, RPS9, ADGRE1, ASB2, KLHL7, RAB27B, ATIC, ALDH1A2, GZMK, TNFRSF6B, SIGLEC7, TEX264, DLEU7, SRA1, NCF1, ENC1, ICAM3, CSTB, PDPN, BST1, ARL1, KIR2DS2, CHST12, CYTH1, NCR2, DAPK2, IL17RC, EIF4A1, ZAP70, FADD, CTSS, DAB2, IL23A, PDIA4, MMP12, PTGER2, DRC2, COX7A2L, LAIR2, ITGAL, MICAL3, CDH3, TRAF1, CCL5, HDGFL2, ARHGAP25, KNTC1, PDE6C, BBS12, SIGLEC9, LILRB5, CCDC88A, FOXP3, LCK, BTN2A2, ABTB1, PSMC4, HSPB6, CDC7, ALOX15, PDCD1LG2, RAET1E, MICA, CSTA, SYNM, SLC18A2, ITGB4, CEACAM8, NPL, B3GALT2, LAMP3, LRRC42, DYNLL1, CDC5L, P2RX5, SELE, GPSM3, S100A12, PTGDR2, GPT2, CD47, HEY1, FZD2, DGKH, IL21R, FCGR2B, ANK1, HIGD1A, MPL, PILRA, ABCB1, DUSP2, CCL3L3, TNIP2, NR4A3, CD3G, MICB, KIR2DL3, DACH1, C1orf54, NIBAN3, ATP6V1B2, ATP6V1A, UPP1, SLC15A3, TIGIT, GPR137B, HS3ST1, GPR183, TCL1A, ASGR1, ANXA5, TNFAIP2, DHFR, ADAM28, BCL11B, FCGR1A, MS4A1, IL17RA, KLHL21, ILDR1, IGF2, GNG7, NUCB2, MAN1B1, CSE1L, HNMT, LMNB1, GNLY, CXCR4, BST2, GPR18, GREM2, STAC, CYP27A1, CFL1, CDK5R1, DLL4, DUSP14, HUNK, CHST15, DAXX, ZEB2, LTC4S, HSPA4, CXCL1, FPR1, FCRL5, BLK, HLA-DQA1, TBX21, CYBB, PROK2, PNPLA6, MYL6B, BIRC5, GATM, COL23A1, COL4A4, INPP5F, C5orf15, CD83, FBXO30, CD2
Column: DataSheet_2.xlsx-S4-Unnamed_2
Caption: Expression Omnibus (GEO) (https://www.ncbi.nlm.nih.gov/geo/), and the basic information of involved datasets are summarized in **Table S1**  Click here for additional data file

Genes (2272): CPSF3, WDHD1, OXER1, BNIP5, FOXK1, MCM3, C1orf53, RELB, BRAT1, TPGS2, SPATS2, DENND3, ZNF846, MRPL35, CAPN1, PTPN12, C15orf40, HMG20B, EMC1, PSPH, EIF4H, SCNN1G, RHEB, PSMA7, PARM1, CDT1, CEP85, CLPTM1, DARS1, ADM2, TYW5, DOT1L, USP31, SRSF2, PTK2, COMT, ARHGAP31, GTF3C3, CDK4, MRPL32, SAMD12, CDC25A, FANCI, RAD54B, CBR3, SUSD4, SAMD9L, RPS6KC1, FKTN, CYP4Z1, MTG1, GNA11, CAMSAP2, TCF3, PMS1, INPP5J, UBD, TUBA1B, SEPHS1, PICK1, S1PR5, SBNO2, KPTN, PLEKHG3, LMNB1, KLHL12, TRIM69, GET4, CD276, POLR3B, MGAT4B, PRIM1, CROT, PRKDC, SUPT7L, TMEM183A, NR1I3, TLE1, TRMT61B, NPM1, PAXBP1, HNRNPLL, TAL2, CDC45, TNFSF4, LPAR6, LCE1C, NUP42, GPATCH2, YWHAE, MNX1, DAPL1, RANBP3, PHLDA3, COPS5, TCERG1, PTGES, PA2G4, C7orf25, JMJD4, BCL2L12, ZDBF2, ENTREP3, QTRT1, KCNA2, PTTG1, HS3ST4, USP18, DDX49, E2F7, TATDN1, COL4A2, SLC25A13, ZNF236, NRXN1, CLIC2, CISH, ZNF66, EIF4G1, RAP2B, NT5M, SLC11A1, CLPB, CENPN, EME1, RBFA, S1PR3, ZNF282, WNK2, ATP2C1, TLCD3A, GTF2H4, POM121, BID, NVL, ZNF692, NEIL3, SLC30A6, ANXA4, SRGAP3, OTOF, ANKRD22, CHRFAM7A, JAK2, BAHCC1, BIRC5, TSEN15, GART, FOXM1, UBE2Q1, AGAP3, DMXL2, SPATA19, CHST3, CUX1, CENPH, MRPL45, NEK2, ZNF574, NUP85, ABCA3, KREMEN1, NAT9, GABRD, TAPBP, PLK4, CCR8, FERMT1, VEGFA, TRADD, KDELR2, EIF5B, STC2, INTS3, PBX1, MRPL17, SPSB4, SIX5, CDON, COIL, OSGEPL1, CKAP2L, KLF16, SDC4, ANLN, HDHD5, FUT1, PLOD3, GINS3, NCK1, ANKRD33B, PSMD8, IFNGR2, PSTPIP2, ZSWIM4, CPSF4, C6orf141, SIM1, TARS2, MAPT, STX6, AGAP1, PSMC4, EDARADD, NFE2L1, CELSR2, RUMY1, RNF114, POLR1B, PRMT1, PARD6G, RBMS1, HOXC10, POLQ, GPR39, ENY2, CHEK1, MBNL2, ZNF672, SAP130, HNRNPM, FAM222A, TM7SF3, ARFGAP1, TBCA, INTS7, IFI44, ATF4, CIT, POGK, METTL13, DHFR, TTC27, UQCC1, MTX2, SGO2, PGAM2, GPR171, FGF2, SPINT2, GORAB, TNFSF9, PTGS2, LIAS, NOXO1, EXOSC2, HOXC6, TONSL, CSAD, URB2, YKT6, SMARCA4, SELENOM, HAT1, MYO19, RAPGEFL1, OIP5, FAM120C, AFAP1, RWDD2B, ZGRF1, HOXC13, EBI3, MCUR1, FAN1, BCAT2, JPH1, FJX1, MDH1, PIMREG, ANGPT2, DUSP14, SNX12, MCRIP2, ATP5MF, SNX8, TMEM33, DVL3, MALSU1, CENPU, FRMD4A, RAD54L, RALA, AKT1S1, CCDC124, TIMM44, MOGS, QSER1, RNF126, MBD3, KNL1, SSTR2, KRT15, PDE6B, TBC1D17, IKBKE, HNRNPL, LSMEM1, SYK, TAF5L, CCDC141, TAS2R19, SACK1B, PIM3, PPP4R4, MIF, NUP133, PAK3, ZNF738, ZNF683, PRRC2C, MSANTD3, NUF2, PDE4DIP, LSR, SEMA3F, FBXO22, ZNF503, CLASP1, AUNIP, ZNF746, VAPB, FOXN1, AARS1, NAA15, SUZ12, CDK1, SYMPK, ZNF217, TANK, HOXC9, PLXNA1, KCMF1, SLC22A5, RNF19B, SRC, TTI1, CEBPG, MRPL34, ALG3, CDC20, ATP5PO, SLC25A22, ZNHIT3, COX7B, SAFB, TESC, IL18RAP, ENDOV, CARM1, SYNPO2, UBFD1, POLR1A, KBTBD2, IRX6, TUBGCP4, PPM1F, GFI1B, TAP1, IDH1, PYCR1, AEN, PSPC1, CYP27C1, ZBTB45, PAICS, ACBD6, SMG5, PMS2, SPRN, TFB2M, MT1H, TIGD5, CEP20, ELOVL7, SMC2, PGLYRP4, TRAF4, EPHB2, PDCD1LG2, CKAP5, C1orf74, ORC1, LAMA3, RUMY4, CHRNA6, KCNB2, ADGRL1, SATB2, FXN, GPR161, IGF2R, H2AZ1, TMEM161A, ZBTB12, TXNL4A, GINS2, PPAN-P2RY11, ARGLU1, EZH2, NELFE, NDUFB9, SOX6, ODR4, CTTNBP2NL, DGCR8, PFDN4, GJB4, LNPK, RACGAP1, AHCTF1, HAPLN3, CCNB2, ZNF641, PTPRF, TEDC2, SSBP3, PRR5L, LAD1, DMAC2, TCAF1, CLIP2, TIA1, PSRC1, RAB10, BMP2K, PAPLN, EIF4E2, ZBED3, MORF4L2, FUNDC1, PAXIP1, RAD18, TARDBP, IFIT3, MPZL1, CLN5, TTK, LAMTOR2, OGFR, RIDA, GZMA, TP53, PARD3B, RCC1, MSH6, EMX1, AP3B2, SMAD5, NPNT, SNRPA, CDC37, CD8B, MARS2, COPS8, MAP2K2, MANBAL, CTNNB1, TUBA1C, HUWE1, TUFT1, WDR4, AHCY, NACC1, RPL26L1, NELFCD, GSE1, CXCL3, PRELID3B, NLN, ESPL1, MAN2C1, CLEC7A, RTL10, TVP23B, TRA2B, ZIC2, TAB3, PCNA, SLC26A9, VPS72, ELK1, DIS3L2, DCTD, EGFR, LSM6, SELENOI, ITPKA, MRTFA, CCL3, EEF2K, RNASEH2A, ZNF8, WHRN, FANCC, DHX34, SPC24, EXOC3L1, PPP2R2B, GPN1, ADAMDEC1, FASLG, GPI, PPP1R15B, ZNF142, ECT2, ALOX5, CEP152, CXCL10, MYBPC2, PRODH, ARK2C, ZNF385A, DEPP1, TAGLN2, BLVRA, DUT, ZNF182, RRAS, DOC2A, BMAL1, KRT74, ZNF678, LHX2, TDRP, RBBP5, LYSMD1, SCAMP3, PKP4, KAT2A, PPID, DNMT3A, COL17A1, SDC3, WSB2, CHEK2, SPAG5, ADPGK, CHTOP, SAE1, PALB2, WDR75, SEMA6A, TMEM69, SDK2, DIABLO, NCF4, XAF1, NUP93, HNRNPK, TIPRL, INTS14, FSAF1, DHX9, TROAP, EXO1, ATP5ME, MRPL30, ABCB8, KHK, ZNF497, SERTAD2, FCGBP, CTSE, CISD2, PGLYRP3, HEATR1, SPATA2, THOC1, NCAPH, CCT6A, HOXB9, XCL2, SOCS7, PIDD1, WDR12, PTAFR, TYMS, TNFRSF10B, DUSP11, ASAP2, CBX5, HASPIN, RCN1, PRRC2A, GAA, D2HGDH, PLXNB2, FLAD1, PPP2R1A, GLS2, RANBP1, SNRPG, HERC2, PDCD5, DLD, POU5F1, ORC6, ZNF620, GYS1, DDB2, ZNF84, TNNT2, NUP62, CSTF3, PRPF40B, TOP2A, RAD51D, TMEM150C, PRUNE1, THOP1, ZNRF1, PPFIA4, BLM, IGSF9B, BBS10, JMJD6, DHX33, NPHS1, TICAM1, ZNF526, ZBED8, CENPF, LYAR, TMA16, DBI, EDN1, MRPS5, LARP1, PRPF40A, FBXO45, KRT38, NECTIN2, LYRM4, CSF2RA, SCML2, PHPT1, RPRD2, CEP78, ANKRD46, SCAF4, SKA2, TP63, FBXW5, OLA1, MEIOC, CAD, CHST2, NNAT, JAK3, FUS, RNF187, KRT32, SLFN12L, TPX2, FAM168B, MCM7, MELK, ACHE, DNAJC5, BUB1, TAF5, CHST15, CENPE, PLA2G4D, CDC73, BOD1, HNRNPA2B1, NMRK1, DDX18, POGLUT1, PCNT, TMEM68, INCENP, TNFSF15, TUBB, GAMT, ZNF146, UBAC1, DGKQ, COA6, MGAT3, GTF2H3, CCND1, SOFU1, BMS1, PCCB, SUMO2, PSMD3, SRSF3, KEL, SNRPA1, C16orf95, CALML6, HAUS8, GPATCH4, NME1, GABPB1, DTYMK, DOC2B, COL7A1, JUNB, LIFR, FASTKD1, HOXA4, GRWD1, MRGBP, ERAL1, SPATA31H1, ADAM23, GJB3, TMEM52B, PDE9A, GTF3C2, KCTD3, DSG2, IGSF9, UBE2M, HSPE1, DEDD, APBA3, TAF1A, POLE2, FIGNL1, CLDN18, ITLN2, DSCAM, LGALS4, TRMT2A, MEGF8, CENPA, NCLN, MRPL50, PBK, ST6GALNAC2, AGRN, USP39, NEMP1, THG1L, FBXL19, COMMD3-BMI1, ABCE1, APP, HS1BP3, CD40, GPC1, IMPACT, RAMP1, TSLIG3A, DNAJC11, MSC, LCE1B, MTHFS, NOCT, PARPBP, CAMK2N2, MRPL58, MRPL55, MDH2, C1QBP, PATL1, ZNF496, FAF2, FASN, HYOU1, GINS1, RAP2A, XRCC2, PDHA1, ISL1, FLNB, EIF3B, TRAIP, SLC20A1, PSMD11, TENM2, NRARP, ERCC6L, DNA2, LIX1, CCSAP, PTPN9, MUC19, BUB3, INTS12, SNX4, GFM1, PKDCC, UGGT1, NDUFB3, ELMOD3, CCNF, FAH, POP7, LMNA, LAMB3, CLK2, SLC12A7, METTL5, MINK1, RNF43, SFMBT2, RAD23A, CDKN1A, TMEM178B, PTGIR, MCM4, RBFOX2, FAM220A, ARL14, CHCHD2, SIPA1L3, PRPF4, PTBP1, AARS2, ANO8, SCAF1, PGAP1, POLR1G, KIF2C, CENPO, SLC44A1, KHDC4, ACTMAP, SDHC, ZNF367, TRIP6, ZNF443, RHOT1, TEAD4, MCM6, KHSRP, CKS2, TTLL12, TANC1, HOXA10, ROBO1, GTF2F2, ATP11C, DCAKD, AMER1, PDIA6, MASTL, MRPS27, ZNF112, POLR3A, NOVA1, NKG7, ZNF558, AAAS, AURKB, SNRPF, CABLES2, OMG, ATG4B, TRIP13, PPIF, SERPINF2, POLE, NET1, ATIC, NCSTN, NEURL1B, NSD2, HCN3, ZNF212, LIG1, ENPP4, TIMM17A, USP42, MACROH2A1, EPSTI1, EIF2AK1, PTPN14, WDCP, ARPP19, SGTA, ETV7, CDCA7, FEM1A, TBCD, THAP9, TNFAIP3, PTCD1, ZNF891, TNRC18, MCTS2, NPPC, TPD52L2, C6orf136, CLTRN, MRFAP1, COL22A1, TTYH2, EFNB2, PDZD11, RHCE, CBX8, RASSF4, CEBPZ, WDR27, CLUH, CLEC5A, CDK2, KIRREL2, MTRFR, NUP37, LUC7L2, STAP2, BCL2L11, GRB10, TTLL4, PIK3R2, COPS7B, TIMELESS, CENPK, DGAT2, MATCAP1, SPHK2, GLRX2, PACC1, SACK1H, ZSWIM9, TGIF2, PDLIM4, SYNGR2, GPR137, PURB, LMX1B, NFYA, UBQLN4, HSPA4, SFPQ, DBF4B, GINS4, SART3, NEURL3, IWS1, PDSS1, SDE2, RCCD1, RHBDD3, URB1, ABHD17C, SLC25A39, NXN, LMO1, CCNE2, TPRKB, FAAP24, SUV39H2, XYLT2, LONP1, ADCY3, FGD6, PRC1, POMGNT1, SAMD4B, CENPL, TMEM143, HOXA3, CBX2, PITPNB, DDX56, RBM14, GSK3A, TP73, SENP5, SERBP1, SNRPE, RBM28, KIF15, ESRRB, GARIN5B, CRCP, MAP2K7, KRT84, SAP30BP, MYO6, PHF5A, RAB13, HNRNPH1, NME2, IARS2, SFTPA2, MTERF3, SRBD1, MRPS17, BCL3, RAB9A, UPF1, IRGQ, CYCS, SMC1A, GLI4, FOXQ1, U2AF2, SLC2A6, QTRT2, TIPIN, NOL10, ALKBH4, PPP2R2C, YIPF4, ZBTB46, PSME3, SCAND3, ZNRF3, LTAP1, UPB1, SRSF10, ISG20L2, PSMG3, MTBP, ABL2, CCT3, FANCA, MTR, ERCC3, HJURP, C22orf31, TFG, YWHAQ, TRAF1, GPSM2, RLIG1, LRPPRC, FBXO5, CCNJL, SPC25, VRK2, STX10, CD320, FOXRED2, HSF2BP, BOLA3, ECE2, KIF14, ALDH16A1, COPS6, MVB12A, GMNN, MRPL24, HDGFL3, FGF1, RCC1L, MAPKAPK2, HMG20A, MIS18A, KCNJ6, LIN9, NUCKS1, ZRANB2, DCLRE1B, APOBEC3H, PPM1G, RAN, DPH5, NXF1, CTNND1, INTS15, MGME1, SLC2A4RG, MCCC2, RNF207, INPP1, SYCE3, CLN6, MAFG, RAVER1, SERPINI1, VCL, RAD51AP1, HNRNPH3, SNAP47, ALOX12B, SLC25A17, TUBG1, GTF2F1, SCUBE1, TTL, XG, UBE2T, RFX5, EFTUD2, ZNF618, TRMT6, PLEKHA1, NCS1, ARHGEF11, WDR5, AKIP1, PDCD2L, LIG3, NDC80, SERINC4, CKS1B, FDXR, DMWD, CSTF1, LRIG3, NPL, AOPEP, MAEA, SUGP2, VDAC1, NOLC1, CCDC137, SOCS1, SRP9, FASTKD4, POLD2, CAV2, MORC4, ILF3, AJUBA, STAR, STIP1, ELOVL3, GJA1, SMIM45, LAMA5, CACTIN, CHTF8, TFE3, CCDC150, ZSCAN25, ANTKMT, XKR4, NSUN2, WSCD1, TIMM29, HMX1, DQX1, COA1, IMMT, UBE2Z, SSBP1, RAB5C, CDIN1, PXMP2, POP1, ANKRD27, PLAGL2, OPA3, PSMD14, MRPL37, GJB5, EME2, CDC42EP4, RPTOR, TMEM106C, TNPO2, KREMEN2, SPTB, DDA1, DIAPH3, RPUSD2, CEP290, NETO2, MOB3B, HELLS, SETDB1, STX16, UBA2, ANXA8L1, CSNK1G2, OLR1, CUL9, AURKA, SPR, TSPAN17, PFAS, LMAN2L, UCKL1, ANKRD13B, RAPGEF5, UCK2, NT5DC1, LARS1, TOR1AIP2, APOBEC3D, NMNAT3, KIF4A, MR1, SMG9, ZNF248, INTS1, ANP32A, KMT2B, ERAP1, KCNC4, PSMC2, IQCJ-SCHIP1, CD1A, HIVEP1, MTMR4, FAM20B, GEMIN4, HNRNPDL, ZFP41, LMNB2, STAMBP, NCEH1, ANKRD52, WNT10B, C1orf35, PARP1, COG8, UTP6, RFC5, OSBPL1A, BIRC3, BTG3, ORC5, HNRNPU, RLIM, TFRC, JOSD1, ZNF519, SIN3B, ZNF561, ARHGAP8, CCT5, CERS2, CPOX, TP53BP2, ZFAND6, TK1, NFE2L3, RPLP0, PRICKLE3, TNFAIP2, MRPL4, AFAP1L2, KPNA2, RHBDL1, SENP1, CNTNAP2, SCD5, E2F6, FEN1, AIMP2, CYP27A1, NOM1, DHX35, NTPCR, SH3BP1, KLC2, STRN4, MAP3K14, UTP25, EPRS1, GRTP1, KLRG2, PLCB3, ZNF562, DNAJA3, UBE3C, ATXN10, SRSF1, CD274, MYO18B, CFLAR, ABCF2, GSTCD, BBS7, TYK2, TIMM13, UBE3B, SMG7, CNIH4, CDC23, SAMD10, EIF5A, UXS1, ICAM5, DLX4, SNRPB, SEMA4C, TMEM150B, SLC9A7, POLG2, SMARCAD1, HAAO, IL15, ARMC6, FDPS, C2CD2, HCK, LAMC1, CD200, RABGGTB, MORC2, PIP5K1A, GALNT11, ENOX1, SAPCD2, EIF2S3, MAD2L1, EGLN1, RPAIN, COX6B2, HOXA13, CRK, CLEC4D, ARF3, TMEM106A, ZNF488, DDX1, DDX11, ZBTB39, HOGA1, SLC35B4, ABLIM2, NUCLEOLIN, MED15, UMPS, MRPS24, HAGHL, NOP58, SCLY, STK25, SH2B3, CENPW, FFAR4, UBA1, ZWINT, TRIM65, TMEM43, ACBD3, IL17REL, MLKL, ZNF337, LGALS9, CCDC28B, COA3, ITGAM, SF3A2, KLHL23, VANGL2, ATP5PD, TSR1, NKIRAS2, UPF3B, EIF2S2, MTMR8, MTMR11, MSH2, KIF23, GPX1, TET3, ARL16, KLRC2, GSAP, ANKH, TRIM28, PFKL, FXR1, CDC6, PRKAG1, POLR1F, SPIN1, NPLOC4, PGAM5, ITGB1BP1, TRAP1, MRM2, TRIAP1, ARHGAP11A, DAG1, KMT5A, DBF4, PFDN2, MMAA, RNF213, DDX59, FOSL2, ZNF281, ACTRT3, POGZ, ACTN4, PRR12, ANKRD29, DARS2, IPO9, ZNF207, CCNA2, GZMB, TSEN34, TOMM40, SPATA25, NBPF9, CEP55, POLRMT, ZMIZ2, GTSE1, POLD1, C18orf21, WDR77, KIF11, BEND3, NOP16, WDR47, SF3B3, CXCR6, ADNP2, SLC25A36, BCL9, FAT2, HOXC5, BAHD1, GOSR1, CHD3, H2BC17, ISYNA1, ADH5, TTC23, CCT7, SCRIB, IL4I1, DMD, KIF13A, MED30, TMEM81, NUMBL, ZNF576, KPNB1, IL2RG, SH3BGR, SOX9, IRF6, WDR18, CCT8, ATG10, LHFPL2, CHAF1A, DONSON, PRR11, HELZ2, HMSD, SSC4D, ADAM22, OTULIN, HROB, RAB28, RMI2, ATP5MC1, ZNF513, POFUT3, APEX2, DNMT3B, ZBTB8A, CRB2, MCM10, ASPM, ARHGAP26, PRF1, RAP1GAP, RRS1, DTX2, TTYH3, CARMIL3, FDX2, RCC2, ATP2B4, SLC25A40, PAK4, TIMM23, NUDT1, CHERP, SYCE2, DCAF6, RRP15, TARS1, SLC27A3, SMARCD1, C4orf46, TRA2A, PUS7, MOV10, AP2A1, RFC4, IL27, CCL20, MED19, CBLC, SRD5A1, IMMP2L, GPD1, ABTB2, PLIN4, ATF5, MAP3K6, CCNG1, PRRX1, SNN, DPM1, HSPG2, NTRK2, RAD51, ZNF74, MYNN, ZNF324, U2SURP, MMS22L, CGB7, SF3B4, FAM24B, BUB1B, ENPP2, RBM10, NINJ1, UBA3, CCNL2, LSM12, SLC4A2, GGT1, DCST2, RFC2, BTN2A2, MLX, NXT1, MFF, ZFP62, MAPKBP1, XRCC1, GLRX3, SFTPA1, ATAD2, PIWIL4, CCDC200, PIK3CB, THBS4, MSX2, SLAMF9, ARL6IP5, ATP5MC3, TVP23C, TCF19, CACYBP, FLYWCH1, FZD6, GNLY, STRADA, CEP135, ESRP1, SLC25A3, SCO2, GNB1L, HNRNPA0, ARL6IP6, DDR1, YAE1, SRRT, B4GALT6, POLR2E, CDC25C, GPX4, DRAM1, U2AF1, XTBD1, APH1A, HPCAL1, MYO3A, ELAVL1, POM121C, RBBP8, CCL8, SNRNP200, GMPS, HGS, EFNB1, CYP2D6, DPP9, REXO1, STIL, PYM1, FAS, C20orf204, CCL5, CIP2A, NDE1, CNP, TCOF1, RGPD3, TIMM17B, TRMU, MTX1, WIZ, TMED4, KYNU, RBX1, ASCL4, NAPB, SKA1, ADCY10, SRRM5, OGFRL1, AMZ1, RANGAP1, YJEFN3, DTL, HOOK2, MICALL2, IFRD1, SMPD4, HIC2, CLEC6A, CCDC34, RECQL4, YWHAG, MTHFD2, DNAAF5, LAMP3, METAP1, FARSA, THAP2, MAMDC4, BMP2, TLN2, CSAG3, AP2S1, ADTRP, MAF, PPRC1, NFKBIA, EPB41L4A, DOHH, POLL, TNFRSF6B, CD70, ARMC12, TRIM24, ZNF775, INKA2, DEPDC1B, ACP1, F11R, PLK1, COL11A2, KCND1, TCIM, TLR5, ELAC1, EDA2R, AGK, NSL1, ZNF260, TM9SF4, MITD1, DNPEP, CHD6, RRM2, LYRM9, SMYD5, KMT5C, SOX8, SF3B6, DCLRE1A, GRPEL1, SQOR, KIF3C, MKI67, METTL1, STK11, ANAPC7, ADAR, NIF3L1, WDR62, SERPINA4, SH3GL1, FAM162A, MMP19, HDGFL2, DNMT1, CSRP1, BAX, DNAJC2, CHCHD3, CKAP4, HSF4, ANKRD65, POLG, KIF20A, CYC1, NAF1, GNPAT, FKBP1A, SESN1, NDUFAF6, PDCD7, CTNNBL1, IL11, DST, CLSPN, SGO1, SGK1, PDE6D, HSCB, ZC3H18, TSPEAR, NDUFA7, LETMD1, PLA2G3, ZFP64, MOB4, SHANK3, SOWAHC, ADM5, HCFC1, SELENOT, CANT1, DOCK4, URGCP, MPP3, FLVCR1, IL21R, UBE2O, PAQR4, IL15RA, HMMR, KCTD13, TOP3B, KNSTRN, CYGB, DGLUCY, COLGALT1, PPP1R26, LILRB1, ZWILCH, PSTPIP1, RRP1B, NTN3, ADAM8, MIMS2, GAS2L1, MRPL14, CAMKK2, TOMM5, DHX57, KIF18B, COL19A1, C1QTNF1, TADA2A, UNC119, AK2, SASS6, TXLNA, NEDD1, ITGA3, SLC4A1AP, FSCN1, TPI1, CDK3, TLNRD1, NDUFS6, SPINDOC, TOM1L1, OASL, RPS19BP1, UBE2S, ICOSLG, MYBBP1A, KEAP1, H2AZ2, CHAF1B, MED26, SLC5A6, MATN4, PHB1, MAP7D2, MAP3K10, EFS, CLEC16A, PSMC3IP, GTPBP3, ATL2, RNASEH1, TFDP1, ZNF787, DRGX, E2F1, KIF18A, CDCA5, TIMMDC1, PMAIP1, TRAF2, POLR2D, SAMD1, NDUFAF5, ZNF473, IVNS1ABP, CSNK2A1, PNPLA6, DHX29, CYFIP1, DMPK, UQCC6, CCHCR1, C8orf76, MRPL12, RBM19, GPR84, HEXIM2, COL27A1, MARK1, MIEF1, RAI14, PSMB2, CCL4, FANCL, EIF4A2, ZMYND19, GADD45A, MND1, CHRNA7, ESCO2, NFS1, FMNL2, LETM1, CNNM4, SERF1A, SEC61A2, CDC34, NCAPH2, PDXK, CHTF18, NIPA1, CNOT3, TAS2R31, MAZ, TMEM14A, UCHL5, RPS27L, VPS54, UBE2D4, MAPRE1, TAF15, ANAPC11, PSMA4, IQGAP3, CLDND1, TCF20, DHRS13, IRS2, FAM117A, TSPAN14, TRIM11, TBPL1, DNAJB6, ATXN2L, FXYD3, GRIN2A, R3HDM1, USP21, TMPO, MREG, PDLIM1, PIGG, CEP72, BTNL9, ZKSCAN5, ANXA8, EPHB4, DSCAML1, ZNF607, RPL22L1, AKT3, NECTIN1, WDR41, NCOA5, MED14, PDRG1, PWP2, COPG1, RABIF, GRHPR, FZD7, SLC35E1, LAG3, CCT4, DSN1, ARNT2, DEPDC1, DYRK3, SRSF7, PLD1, ANKRD61, RBM8A, MRPL46, LIMS1, NIT2, ASF1B, BZW2, COA7, MSTO1, QDPR, TSPAN15, RFWD3, ALDH2, ZDHHC4, LCE1E, KIFC1, SLBP, UBE2C, CDCA8, REPIN1, PNPT1, TYSND1, RGS1, ICAM1, SAC3D1, CDK18, RNF44, NDUFB2, MRPS26, HOXB13, PLGRKT, TBCE, GPR87, CEP192, DAPK3, MAP1S, RDM1, LAS1L, NHSL1, FIZ1, GGCT, CYP2D7, MAT2A, AMH, AFMID, FBP2, EPN1, DESI2, IQCE, ERO1B, ACAD10, EDC3, ZNF512, SRSF6, PRLR, PCSK6, PGS1, TFAP4, SORD, OTUD7B, CYP4F8, FIRRM, PHF21B, MIER2, CBR4, LARP6, NCAPG, SLC39A1, MRPL19, SNAPC5, SPATA21, NECAP2, KNTC1, EXOSC5, ZC3H11A, ABCC1, ACOD1, TNFRSF9, BSG, HNRNPC, LSM2, WDR91, TYMP, IFIH1, NUP58, DPY19L1, SUMO1, LDB1, ZNF697, CNOT6, PPP5C, CDCA4, PKNOX1, HOXC8, NFIC, CAPRIN1, HSPA1B, UBAP2L, COPA, BRCA1, IFI44L, SLC19A1, CNN3, CSTA, PRCC, FBXO28, ZNF267, LIMCH1, TICRR, FASTK, HOMER3, PCLAF, SH3BP5L, FAM156B, NR2C2AP, BCS1L, NUDT19, NTF4, YARS2, ATXN7L3, PNRC1, NCAPG2, CHST14, PODXL, RTN4RL1, EDN2, IL40, MPHOSPH10, CDK16, FANCE, ABCB9, LGALS1, PPIA, ENOPH1, MCM8, PIGA, PRIM2, HIP1, GARIN1B, ZNF687, WDR73, EHMT2, SUV39H1, SREK1, TRIM35, RCL1, L3MBTL4, YTHDF1, MED12, NUTF2, MAGOHB, FANCB, PKMYT1, MBTPS2, FNDC3B, STAT1, BRIP1, MLLT1, GCN1, AMOTL1, ANKRD24, ATG4D, TOPBP1, CYREN, USP40, BTBD2, ABCC4, ZNF286A, DHRS2, ADI1, CSF2RB, UBE2L3, FARSB, MIX23, TDRD7, CCR5, C17orf75, LUC7L3, BYSL, SPIDR, UHRF1, ATAD5, CTPS1, SETD4, HDGF, LHX4, RCN2, SSX2IP, TBC1D8, WDR43, TBC1D24, UTP4, CYP3A7, OVCA2, KDELR1, EXOSC9, ALKBH2, PLCXD1, PLCH2, CALN1, ELOC, CNOT4, MMP28, TOP1, MCM2, UQCC2, TPR, PXT1, AGPAT3, ANKLE2, YBX1, GATD3, CALR, XPO5, CNOT9, ZC3H7B, AP1S1, GTF2I, MRPL3, TMEM185B, LSM4, SNRPC, KRT2, DHX30, FZR1, HMGXB4, WRAP73, SNCG, PSMD2, CCNB1, RTKN, ITGAV, MRPS28, ARHGAP11B, NUP35, NDUFAB1, SMC4, GRAMD4, CBLN3, CRYZ, ACIN1, RPE, PNO1, TAF6, PRPF31, MTCL1, ZC3H15, PCGF3, NCOR2, ERF, FHOD3, TARBP1, PDAP1, DAZAP1, GRIN1, GANAB, MRPL9, ZC3H4, DBR1, HCAR3, FBXL18, TFAP2A, CBX3, B3GALNT2, PARP12, FXYD2, PIGW, BMAL2, PPP1R10, CFP, CCDC142, IFNG, DUSP10, CDH23, FAM222B, PTMA, UTP15, DAGLB, RPAP1, MYO1C, IDO1, HNRNPA3, GPR143, PAPOLG, KLF11, HNRNPAB, NDUFS2, CENPI, LYPLAL1, ILF2, ARPC1A, KSR1, NUSAP1, NUP205, LGALS3BP, GZMH, ZNF774, CSE1L, TRAPPC12, FBF1, DLG5, PKM, C1orf159, PIP5K1C, TOP3A, SKP2, EARS2, SMIM15, EIF3J, UNG, KIAA1549L, RIF1, ADIPOR1, POLA1, CSAG2, ALYREF, SKA3, TENT4A, SCAI, ZC3HC1, PDCD11, SLC25A44, NFKBIE, MTG2, BLVRB, EBP, IL18R1, NFKB2, KXD1, EWSR1, RARS1, NR1H3, MRPL38, PRKAR1B, CDK5, ZNF862, CDCA2, COX19, GZF1, GNPDA1, GATA6, HYPK, RUSC1, MYO10, XPO1, PSMA2, ADAMTS17, FAT3, NCAPD3, G3BP1, GCH1, TBC1D3, PIAS4, CXCL11, CUL7, ASB9, VWCE, SIRT6, HSPD1, RAB3GAP2, CASK, MKKS, PRR5-ARHGAP8, PABPN1, GTPBP4, POFUT1, DCTN1, EIF1, DSCC1, TIMM50, PNKD, PSPN, AP3M2, ARF1, PI4KB, TARBP2, NAV1, SNRPD1, APOBEC3G, ITGB8, PYCARD, IDO2, LPIN3, FH
Column: DataSheet_2.xlsx-S5-Unnamed_2
Caption: Expression Omnibus (GEO) (https://www.ncbi.nlm.nih.gov/geo/), and the basic information of involved datasets are summarized in **Table S1**  Click here for additional data file

Paper: PMC8776994 (part 1 of 2)
